Paper: PMC12462667
Source: Rummagene, which extracts columns of genes from supplementary tables. Genes are given as human symbols even where the study used another organism, and not in the table's order.

Column: NIHMS2099491-supplement-1.pdf-0-Protein
Genes (15): RBM15B METTL3 ISG15 PML METTL14 WTAP ZC3H13 YTHDF2 YTHDF3 GAPDH RBM15 VIRMA YTHDF1 SRSF2 YTHDC1
